Paper: PMC8262596
Source: Rummagene, which extracts columns of genes from supplementary tables. Genes are given as human symbols even where the study used another organism, and not in the table's order.

Column: Data_Sheet_1.docx-0-Ferroptosis-related_genes
Caption: studies and combined them as ferroptosis related genes. The retrieved genes were listed in **Supplementary Table 1**  Click here for additional data file
Genes (60): IREB2 ACO1 GPX4 PGD CISD1 G6PD SAT1 ABCC1 SLC7A11 CBS FTH1 FDFT1 FANCD2 GSS ALOX15 CARS1 AKR1C1 CRYAB GCLM PEBP1 KEAP1 NFE2L2 HMOX1 AIFM2 GOT1 CD44 HSBP1 ACACA TP53 PHKG2 GCLC RPL8 NFS1 HSPB1 DPP4 TFRC ZEB1 NOX1 GLS2 NQO1 LPCAT3 SLC1A5 MT1G NCOA4 ACSL4 CHAC1 AKR1C3 SQLE ATP5MC3 PTGS2 ACSF2 EMC2 STEAP3 ALOX12 ACSL3 FADS2 ALOX5 HMGCR AKR1C2 CS

Column: fcell-09-652599.nxml--Gene
Caption: FADS2, and ZEB1 correlated with a poor prognosis. The calculated coefficient was exhibited in **Table 1**  The calculated coefficient of the 11 ferroptosis-related genesAKR1C3ALOX12CD44FANCD2CRYABMT1GSAT1HSBP1ZEB1FADS2NFE2L2
Genes (11): HSBP1 NFE2L2 CRYAB AKR1C3 FANCD2 ALOX12 CD44 SAT1 ZEB1 MT1G FADS2
